Paper: PMC12482371
Gene lists read by software from the paper's tables and supplementary files (Rummagene). Names were converted to human gene symbols, whatever the organism studied; row order is not kept.

Column: 10020_2025_1365_MOESM2_ESM.xlsx-ST5-Unnamed_1
Genes (22): COMT F8A1 F8A2 F8A3 PCDHA3 PCDHA5 PCDHA6 PCDHAC2 PCDHB5 PCDHGA3 PEG3 PUDP RGPD1 RGPD2 SLC15A3 SNRPN STS SUSD2 TRIM61 ZIM2 ZNF558 ZNF676

Column: 10020_2025_1365_MOESM2_ESM.xlsx-ST5-Unnamed_5
Genes (45): ADPRHL1 AKAP17A BHLHE23 BMP3 CNP COL11A1 DHRSX DMRTA2 EBF2 EMX1 EOMES F8A1 F8A2 F8A3 GREM2 GYG2 LHX5 LHX9 NDST4 NHLH1 PCDHA3 PCDHA5 PCDHA6 PCDHB5 PCDHGA11 PCDHGA3 PEG3 PREX1 PROKR1 PUDP RGPD1 SAMD3 SLC17A6 SNRPN STS TBR1 TCF7L2 TMEM163 TRIM61 UNCX UVRAG ZDBF2 ZFP3 ZIM2 ZNF558

Column: 10020_2025_1365_MOESM2_ESM.xlsx-ST5-Unnamed_9
Genes (16): F8A1 F8A2 F8A3 PCDHA3 PCDHA5 PCDHA6 PCDHB5 PCDHGA3 PEG3 PUDP RGPD1 SNRPN STS TRIM61 ZIM2 ZNF558
